Source: Rummagene, which extracts columns of genes from supplementary tables. Genes are given as human symbols even where the study used another organism, and not in the table's order.

Genes (2170): AAAS, AARS1, AARS2, AASDHPPT, AATF, ABAT, ABCE1, ABCF1, ABHD10, ABHD11, ABHD14A-ACY1, ABHD14B, ABI1, ABLIM1, ABR, ABRACL, ABRAXAS2, ACAA2, ACAD8, ACAD9, ACADM, ACADS, ACADSB, ACADVL, ACAP1, ACAP2, ACAT1, ACAT2, ACBD3, ACIN1, ACLY, ACO1, ACO2, ACOT13, ACOT9, ACP1, ACSF2, ACSF3, ACSS1, ACTB, ACTG1, ACTL6A, ACTN4, ACTR1A, ACTR1B, ACTR2, ACTR3, ACTR5, ACYP2, ADA, ADAR, ADD1, ADD3, ADH5, ADK, ADNP, ADPGK, ADPRH, ADPRS, ADRM1, ADSL, ADSS2, AFG3L2, AGFG1, AGK, AGL, AGO1, AHCY, AHNAK, AHSA1, AIDA, AIFM1, AIMP1, AIMP2, AIP, AK1, AK2, AK3, AKAP8L, AKR1A1, AKR1B1, AKR7A2, ALAD, ALDH16A1, ALDH18A1, ALDH1B1, ALDH2, ALDH4A1, ALDH5A1, ALDH6A1, ALDH9A1, ALDOA, ALDOC, ALOX5, ALYREF, AMDHD2, AMPD3, ANKFY1, ANKRD13A, ANKRD44, ANP32A, ANP32B, ANP32E, ANXA1, ANXA11, ANXA4, ANXA5, ANXA6, ANXA7, AP1B1, AP1G1, AP1G2, AP1M1, AP2A1, AP2A2, AP2B1, AP3B1, AP3M1, APBB1IP, APEH, APEX1, API5, APMAP, APOBEC3C, APOBEC3G, APOO, APPL1, APRT, AQR, ARAP1, ARCN1, ARF1, ARF4, ARF5, ARFGAP2, ARFGEF2, ARHGAP1, ARHGAP17, ARHGAP24, ARHGAP25, ARHGAP4, ARHGAP45, ARHGDIA, ARHGDIB, ARHGEF1, ARHGEF18, ARHGEF2, ARHGEF7, ARID1A, ARID1B, ARL1, ARL2BP, ARL6IP5, ARL8B, ARPC1B, ARPC2, ARPC3, ARPC5, ARPC5L, ASAH1, ASH2L, ASL, ASMTL, ATAD3A, ATG3, ATIC, ATL3, ATM, ATOX1, ATP2A3, ATP5F1A, ATP5F1B, ATP5F1C, ATP5F1D, ATP5IF1, ATP5ME, ATP5MG, ATP5PB, ATP5PD, ATP5PF, ATP5PO, ATP6V0D1, ATP6V1A, ATP6V1B2, ATP6V1E1, ATP6V1G1, ATPAF2, ATRX, ATXN10, ATXN2L, ATXN3, B2M, BABAM1, BABAM2, BAG5, BANF1, BASP1, BAX, BAZ1B, BCAP31, BCAS2, BCAT2, BCCIP, BCKDHA, BCKDHB, BCL2L13, BCLAF1, BCS1L, BDH1, BIN1, BIN2, BKGD, BLMH, BLOC1S1, BLVRA, BLVRB, BOP1, BPNT1, BRCC3, BRD4, BRD8, BROX, BTF3, BTF3L4, BTK, BUB3, BUD31, BZW1, C11orf68, C1QBP, C8orf82, CAB39, CACYBP, CAD, CALR, CALU, CAMK2D, CAND1, CANX, CAP1, CAPG, CAPN1, CAPN2, CAPNS1, CAPRIN1, CAPZA1, CAPZA2, CAPZB, CARD8, CARHSP1, CARM1, CARS1, CASP1, CASP8, CAST, CAT, CBR1, CBR4, CBX3, CBX5, CCAR1, CCAR2, CCDC22, CCDC6, CCDC88A, CCS, CCT2, CCT3, CCT4, CCT5, CCT6A, CCT7, CCT8, CD2AP, CD2BP2, CD44, CD74, CDC37, CDC40, CDC42, CDC5L, CDC73, CDK11A, CDK14, CDK5RAP3, CDKN1B, CDKN2AIP, CDV3, CELF1, CELF2, CENPC, CES1, CETN2, CFL1, CGGBP1, CHAMP1, CHCHD3, CHD4, CHDH, CHERP, CHMP1A, CHMP1B, CHMP4A, CHMP4B, CHMP7, CHORDC1, CHTOP, CIAO1, CIRBP, CIZ1, CKAP4, CLIC1, CLIC4, CLINT1, CLNS1A, CLPP, CLTA, CLTB, CLTC, CLYBL, CMAS, CMPK1, CMTR1, CNDP2, CNN2, CNOT1, CNOT11, CNOT9, CNP, CNPY2, CNPY3, CNTRL, COASY, COMMD2, COMMD9, COMT, COPA, COPB1, COPB2, COPE, COPG1, COPG2, COPS2, COPS3, COPS4, COPS5, COPS6, COPS7B, COPS8, COPZ1, COQ5, COQ6, COQ8A, COQ9, CORO1A, CORO1B, CORO1C, CORO7-PAM16, COTL1, COX4I1, COX5A, COX5B, COX6B1, COX7A2, COX7C, COXFA4, CPNE1, CPNE3, CPOX, CPPED1, CPSF1, CPSF2, CPSF3, CPSF4, CPSF6, CPSF7, CPT2, CREB1, CRKL, CRLF3, CROCC, CRYL1, CRYM, CRYZ, CRYZL1, CS, CSDE1, CSE1L, CSK, CSNK2A2, CSTB, CSTF1, CSTF2, CSTF2T, CSTF3, CTBP1, CTDP1, CTNNBL1, CTPS1, CTR9, CTSC, CTSD, CTSH, CTSS, CTSZ, CUL2, CUL4B, CUTA, CUTC, CWC15, CWC22, CWF19L1, CYB5B, CYB5R3, CYC1, CYCS, CYFIP1, CYFIP2, CYRIB, CZIB, DARS1, DARS2, DAXX, DAZAP1, DBI, DBNL, DBR1, DBT, DCAF7, DCK, DCP1A, DCPS, DCTN2, DCUN1D1, DCXR, DDAH2, DDB1, DDI2, DDOST, DDRGK1, DDX1, DDX17, DDX18, DDX19B, DDX21, DDX23, DDX24, DDX27, DDX39A, DDX39B, DDX3X, DDX41, DDX42, DDX46, DDX5, DDX6, DECR1, DEF6, DEK, DERA, DFFA, DGKA, DGLUCY, DGUOK, DHRS4, DHTKD1, DHX15, DHX38, DHX9, DIABLO, DIAPH1, DKC1, DLAT, DLD, DLGAP4, DLST, DMD, DNAJA1, DNAJA2, DNAJA3, DNAJB1, DNAJB11, DNAJB2, DNAJC10, DNAJC13, DNAJC8, DNAJC9, DNM1L, DNM2, DNMBP, DNPEP, DNPH1, DOCK10, DOCK11, DOCK2, DOCK8, DPF2, DPM1, DPP3, DPP7, DPP9, DPY30, DPYSL2, DR1, DRAP1, DSN1, DSTN, DTNBP1, DTYMK, DUSP12, DUT, DYNC1H1, DYNC1I2, DYNC1LI1, DYNLL2, DYNLRB1, ECH1, ECHDC1, ECHS1, ECI2, EDC4, EEA1, EEF1A1, EEF1B2, EEF1D, EEF1G, EEF2, EFHD2, EFTUD2, EHD1, EHD4, EIF1, EIF2AK2, EIF2B3, EIF2S1, EIF2S2, EIF2S3, EIF3A, EIF3B, EIF3D, EIF3E, EIF3F, EIF3G, EIF3H, EIF3I, EIF3K, EIF3L, EIF3M, EIF4A1, EIF4A2, EIF4A3, EIF4B, EIF4E, EIF4G1, EIF4G2, EIF4H, EIF5, EIF5A, EIF5B, EIF6, ELAC2, ELAVL1, ELF1, ELMO1, ELOB, ELOC, ELP5, EML2, EML4, ENGASE, ENO1, ENO2, ENOPH1, EPB41, EPM2AIP1, EPRS1, EPS15, EPS15L1, ERAP1, ERAP2, ERBIN, ERH, ERLIN2, ERO1A, ERP29, ERP44, ESD, ESYT1, ETF1, ETFA, ETFB, ETHE1, ETV6, EVL, EWSR1, EXOC2, EXOC4, EXOC5, EXOC8, EXOSC10, EXOSC2, EXOSC4, EXOSC6, EXOSC7, EZR, F13A1, FABP5, FADD, FAHD1, FAM114A2, FAM120A, FAM3C, FAM50A, FARSA, FARSB, FASN, FBL, FCHO1, FCRLA, FCSK, FDXR, FECH, FEN1, FERMT3, FGD2, FGD3, FGFR1OP2, FH, FIP1L1, FIS1, FKBP15, FKBP2, FKBP3, FKBP4, FKBP5, FLAD1, FLII, FLNA, FLNB, FLOT1, FLOT2, FMNL1, FN3KRP, FNBP1, FNBP4, FNTA, FOXK1, FOXP1, FRG1, FTO, FUBP1, FUBP3, FUS, FXN, FXR1, G3BP1, G3BP2, G6PD, GABPA, GAK, GALK1, GANAB, GANC, GAPDH, GAR1, GART, GATAD2B, GATD1, GATD3, GATM, GBE1, GBF1, GBP2, GCA, GCDH, GCHFR, GCLC, GCN1, GDI1, GDI2, GET3, GFM1, GFUS, GGA1, GGA2, GGACT, GGCT, GID8, GIT2, GLO1, GLOD4, GLRX3, GLS, GLYR1, GMDS, GMEB1, GMEB2, GMFB, GMFG, GMIP, GMPPA, GMPPB, GMPR2, GMPS, GNA13, GNAI2, GNAI3, GNAO1, GNB1, GNB2, GNL1, GNL3, GNPDA1, GNPDA2, GOLGA3, GOLPH3, GORASP2, GOT1, GOT2, GPATCH8, GPD2, GPHN, GPI, GPKOW, GPS1, GPSM3, GPX1, GPX4, GRAP2, GRB2, GRHPR, GRIPAP1, GRK2, GRSF1, GRWD1, GSN, GSPT1, GSR, GSS, GSTK1, GSTM1, GSTM2, GSTO1, GSTP1, GSTZ1, GTF2B, GTF2F2, GTF2I, GTF3C4, GUK1, GYG1, H1-10, H1-2, H1-4, H1-5, H2AC18, H2AC21, H2AX, H2AZ2, H2BC11, H3-7, H3C15, H4C1, H6PD, HABP2, HADH, HADHA, HADHB, HAGH, HARS1, HCFC1, HCLS1, HDAC1, HDAC2, HDAC6, HDDC2, HDDC3, HDGF, HDGFL2, HDHD2, HDHD3, HDHD5, HEATR1, HEATR5B, HEBP2, HECTD3, HERC4, HEXA, HEXB, HGS, HIBADH, HIBCH, HINT1, HINT2, HK1, HLA-A, HLA-B, HLA-C, HLA-DMA, HLA-DPB1, HLA-DQA1, HLA-DQB1, HLA-DRA, HLA-DRB1, HLA-DRB5, HMBS, HMGA1, HMGB2, HMGCL, HMGN2, HMOX1, HMOX2, HNRNPA0, HNRNPA2B1, HNRNPA3, HNRNPAB, HNRNPC, HNRNPD, HNRNPDL, HNRNPF, HNRNPH1, HNRNPH2, HNRNPH3, HNRNPK, HNRNPL, HNRNPM, HNRNPR, HNRNPU, HNRNPUL1, HP1BP3, HPRT1, HSD17B10, HSD17B4, HSD17B8, HSDL2, HSP90AA1, HSP90AB1, HSP90B1, HSPA4, HSPA5, HSPA8, HSPA9, HSPB1, HSPD1, HSPE1, HSPE1-MOB4, HSPH1, HTATSF1, HTRA2, HTT, HUWE1, HVCN1, HYOU1, IAH1, IARS1, IARS2, IBA57, ICAM3, IDH1, IDH2, IDH3A, IDH3B, IDH3G, IDNK, IFI16, IFI30, IFI35, IGBP1, IK, IKZF1, IKZF3, IL16, ILF2, ILF3, ILK, IMMT, IMPA1, IMPDH2, INPP5D, INPP5F, INTS1, INTS13, INTS14, INTS2, INTS3, INTS5, INTS9, IPO11, IPO4, IPO5, IPO7, IPO8, IQGAP1, IRAG2, IRAK4, IRF2, IRF2BP1, IRF2BPL, IRF4, IRF5, IRF8, IRF9, ISCA2, ISG20, ISOC1, ISOC2, IST1, ISY1, ITPA, ITSN2, IVD, IWS1, KARS1, KAT7, KCNAB2, KDM1A, KDM4B, KGD4, KHDRBS1, KHSRP, KIF2A, KIF5B, KLHL14, KLHL36, KPNA4, KPNB1, KTN1, KYAT1, KYAT3, KYNU, LACTB, LAGE3, LAMP1, LAMP2, LAMTOR1, LAMTOR2, LAMTOR3, LAMTOR5, LANCL1, LANCL2, LAP3, LARS1, LASP1, LBR, LCK, LCP1, LCP2, LDHA, LDHB, LEO1, LETM1, LGALS1, LGALS9, LHPP, LIMD2, LIPA, LMAN2, LMNA, LMNB1, LMNB2, LNPEP, LONP1, LPP, LPXN, LRBA, LRCH4, LRPPRC, LRRC40, LRRC47, LRRFIP1, LSM14A, LSM2, LSM3, LSM4, LSM5, LSM6, LSM7, LSM8, LSP1, LTA4H, LUC7L2, LUC7L3, LYN, LYPLA1, LYPLA2, LYPLAL1, LYZ, M6PR, MACROH2A1, MAD1L1, MAGOHB, MAN2B1, MANF, MAP1S, MAP2K1, MAP2K2, MAP2K3, MAP4, MAPK1, MAPK14, MAPK3, MAPRE1, MAPRE2, MAT2A, MAT2B, MATR3, MAVS, MBD2, MBD3, MCCC1, MCCC2, MCM2, MCM3, MCM4, MCM6, MCM7, MCTS1, MCU, MDH1, MDH2, ME2, MECP2, MED1, MED24, MEMO1, MEN1, MESD, METAP1, METAP2, METTL3, MGMT, MGST3, MICAL1, MICOS13, MIER1, MIF, MIOS, MIS12, MIX23, MLEC, MLYCD, MMAB, MMS19, MMUT, MNDA, MOGS, MORC3, MPHOSPH10, MPI, MPO, MPST, MPV17, MRE11, MRGBP, MRI1, MRPL12, MRPL13, MRPL15, MRPL28, MRPL46, MRPL49, MRPL50, MRPL53, MRPS2, MRPS22, MRPS25, MRPS6, MRPS9, MSH2, MSH6, MSI2, MSN, MT-CO2, MTA1, MTA2, MTAP, MTCH2, MTDH, MTHFD1, MTOR, MTPN, MTREX, MTX2, MVD, MVP, MX1, MX2, MYCBP, MYDGF, MYEF2, MYG1, MYH9, MYL12A, MYL6, MYO18A, MYO1F, MYO1G, MYO5A, MZB1, NAA10, NAAA, NACA, NAE1, NAGK, NAMPT, NANS, NAP1L1, NAP1L4, NAPA, NAPRT, NARS1, NARS2, NASP, NAXE, NBAS, NBN, NCBP1, NCBP2, NCBP3, NCKAP1L, NCOA5, NCOR1, NDRG1, NDRG3, NDUFA10, NDUFA11, NDUFA12, NDUFA13, NDUFA2, NDUFA5, NDUFA6, NDUFA7, NDUFA8, NDUFA9, NDUFAB1, NDUFAF2, NDUFAF4, NDUFB10, NDUFB3, NDUFB8, NDUFB9, NDUFS1, NDUFS2, NDUFS3, NDUFS4, NDUFS5, NDUFS6, NDUFS8, NDUFV1, NDUFV2, NECAP2, NEDD8, NEK9, NELFA, NELFB, NELFE, NFATC1, NFATC2, NFKB1, NFKB2, NFKBID, NFS1, NFYC, NHERF1, NHLRC2, NIF3L1, NIP7, NIPSNAP1, NIPSNAP2, NISCH, NIT1, NIT2, NLN, NME1, NME1-NME2, NMNAT1, NMT1, NNT, NOL11, NOL6, NOLC1, NONO, NOP10, NOP56, NOP58, NOP9, NOSIP, NPEPPS, NPLOC4, NPM1, NRBP1, NRF1, NSF, NSFL1C, NSUN2, NT5C, NT5C2, NT5DC1, NTPCR, NUBP1, NUBP2, NUCB1, NUCKS1, NUCLEOLIN, NUDC, NUDCD1, NUDCD3, NUDT16L1, NUDT21, NUDT5, NUMA1, NUP107, NUP133, NUP153, NUP155, NUP160, NUP188, NUP205, NUP210, NUP214, NUP35, NUP37, NUP43, NUP50, NUP54, NUP58, NUP62, NUP85, NUP88, NUP93, NUP98, NUTF2, OARD1, OGA, OGDH, OGFR, OGT, OLA1, OPA1, ORC2, OSBP, OSBPL10, OSBPL9, OSGEP, OSTF1, OTUB1, OXCT1, OXSM, OXSR1, P4HB, PA2G4, PABPC1, PABPN1, PACS1, PACSIN2, PAF1, PAFAH1B1, PAFAH1B2, PAFAH1B3, PAICS, PAK2, PALM2AKAP2, PANK2, PANK4, PAPSS1, PARK7, PARN, PARP1, PARVG, PAX5, PAXX, PCBP1, PCBP2, PCCA, PCCB, PCIF1, PCK2, PCMT1, PCNA, PCNP, PCYOX1, PCYT1A, PCYT2, PDCD10, PDCD4, PDCD5, PDCD6, PDCD6IP, PDE12, PDHA1, PDHB, PDHX, PDIA3, PDIA4, PDIA6, PDK3, PDLIM1, PDLIM2, PDP1, PDPR, PDS5A, PDS5B, PDXK, PEA15, PEBP1, PEF1, PELP1, PEPD, PFAS, PFDN1, PFDN2, PFDN5, PFDN6, PFKL, PFKP, PFN1, PGAM1, PGD, PGK1, PGLS, PGM1, PGM2, PHB1, PHB2, PHC3, PHF5A, PHPT1, PI4K2A, PIK3AP1, PIK3C3, PIK3CD, PIK3R1, PIK3R4, PIN1, PIP4K2A, PIP4K2C, PITHD1, PITRM1, PKM, PKN1, PLAA, PLBD1, PLCG2, PLEC, PLEK, PLEKHA2, PLEKHF2, PLIN3, PLPBP, PLRG1, PML, PMPCA, PMPCB, PNKP, PNN, PNP, PNPO, PNPT1, POFUT1, POLDIP3, POLR1C, POLR2A, POLR2B, POLR2C, POLR2D, POLR2E, POLR2G, POLR2H, POLR2I, POU2F1, PPA1, PPA2, PPCS, PPIA, PPIB, PPIF, PPIH, PPIL1, PPIL3, PPM1A, PPM1F, PPM1G, PPME1, PPP1CA, PPP1CB, PPP1R10, PPP1R12A, PPP1R14B, PPP1R18, PPP1R7, PPP1R8, PPP2R1A, PPP2R2A, PPP2R5C, PPP3CA, PPP3R1, PPP4R2, PPP4R3A, PPP6C, PPP6R1, PPP6R3, PPWD1, PQBP1, PRAG1, PRCP, PRDX1, PRDX2, PRDX3, PRDX4, PRDX5, PRDX6, PREP, PRKAR1A, PRKAR2A, PRKCB, PRKCD, PRKCSH, PRKDC, PRKRA, PRMT1, PRMT5, PRP4K, PRPF19, PRPF31, PRPF38A, PRPF4, PRPF40A, PRPF6, PRPF8, PRPS1, PRPS2, PRPSAP2, PRRC1, PSIP1, PSMA1, PSMA2, PSMA3, PSMA4, PSMA5, PSMA6, PSMA7, PSMB1, PSMB10, PSMB2, PSMB3, PSMB4, PSMB7, PSMB9, PSMC1, PSMC2, PSMC3, PSMC4, PSMC5, PSMC6, PSMD1, PSMD10, PSMD11, PSMD12, PSMD13, PSMD14, PSMD2, PSMD3, PSMD4, PSMD5, PSMD6, PSMD7, PSMD8, PSMD9, PSME1, PSME2, PSME3, PSMF1, PSPC1, PTBP1, PTBP3, PTCD3, PTER, PTGES2, PTGES3, PTGR2, PTGR3, PTK2B, PTMA, PTPA, PTPN1, PTPN11, PTPN2, PTPN23, PTPN6, PTPN7, PTPRC, PTRHD1, PUDP, PUF60, PURA, PUS1, PWP1, PWP2, PYCARD, PYCR3, PYGB, QDPR, QKI, QNG1, QRICH1, QTRT1, RAB10, RAB14, RAB1A, RAB1B, RAB21, RAB2A, RAB3GAP1, RAB3GAP2, RAB4B, RAB5C, RAB7A, RABEP1, RABEP2, RABGAP1L, RABL6, RAC2, RACK1, RAD21, RAD23A, RAD23B, RAD50, RAE1, RALGPS2, RALY, RAN, RANBP1, RANBP2, RANBP3, RANGAP1, RAP1GDS1, RARS1, RASGRP2, RASSF2, RAVER1, RBBP4, RBBP5, RBBP7, RBM10, RBM12, RBM12B, RBM14, RBM15, RBM17, RBM19, RBM22, RBM25, RBM26, RBM3, RBM39, RBM4, RBM5, RBM7, RBM8A, RBMX, RCC1, RCC2, RCN2, RCOR3, RCSD1, RDH13, RDH14, RECQL, REL, RELA, RFC2, RFC4, RFC5, RGS10, RIC8A, RIGI, RING1, RIPOR2, RMDN1, RNASEH2A, RNASEH2C, RNASET2, RNF2, RNF213, RNH1, RNPEP, RNPS1, RO60, ROCK1, RPA1, RPA2, RPA3, RPAP3, RPE, RPIA, RPL10, RPL10A, RPL11, RPL12, RPL13, RPL14, RPL15, RPL18, RPL18A, RPL19, RPL21, RPL22, RPL23A, RPL27, RPL27A, RPL28, RPL3, RPL30, RPL31, RPL32, RPL34, RPL35A, RPL38, RPL4, RPL5, RPL6, RPL7, RPL7A, RPL9, RPLP0, RPLP1, RPLP2, RPN1, RPN2, RPP30, RPRD1B, RPRD2, RPS10, RPS11, RPS12, RPS13, RPS14, RPS15, RPS15A, RPS16, RPS17, RPS18, RPS19, RPS2, RPS21, RPS23, RPS24, RPS25, RPS27A, RPS27L, RPS28, RPS3, RPS3A, RPS4X, RPS5, RPS6, RPS6KA3, RPS6KA5, RPS7, RPS8, RPS9, RPSA, RPUSD2, RRAGC, RRBP1, RRM2B, RSL1D1, RSRC2, RSU1, RTCA, RTCB, RTF1, RTN4IP1, RTRAF, RUFY1, RUNX3, RUVBL1, RUVBL2, S100A10, S100A11, S100A4, S100A6, SACM1L, SAE1, SAFB, SAFB2, SAMHD1, SAMSN1, SAP18, SAR1A, SARNP, SARS2, SART1, SART3, SASH3, SCAF1, SCAF4, SCAF8, SCFD1, SCFD2, SCLY, SCO1, SCP2, SCRN1, SCRN2, SDF2L1, SDHA, SDHB, SDR39U1, SEC13, SEC16A, SEC22B, SEC23A, SEC23B, SEC23IP, SEC24B, SEC24C, SEC31A, SEH1L, SEPHS1, SEPHS2, SERBP1, SERPINB1, SERPINB6, SERPINB8, SERPINB9, SERPINH1, SET, SETD1A, SF1, SF3A1, SF3A2, SF3A3, SF3B1, SF3B2, SF3B3, SF3B4, SF3B5, SF3B6, SFPQ, SFXN1, SGF29, SGTA, SH3BGRL, SH3BGRL3, SH3BP1, SH3GL1, SH3GLB1, SH3GLB2, SH3KBP1, SHMT2, SHOC2, SIN3A, SIPA1, SIRT3, SIRT5, SKIC8, SKP1, SLC25A1, SLC25A11, SLC25A24, SLC25A3, SLC25A5, SLC25A6, SLC3A2, SLFN5, SLIRP, SLTM, SMAP2, SMARCA2, SMARCA5, SMARCB1, SMARCC1, SMARCC2, SMARCE1, SMC1A, SMC3, SMC6, SMCHD1, SMNDC1, SMS, SMU1, SNAPIN, SND1, SNRNP200, SNRNP40, SNRNP70, SNRPA, SNRPA1, SNRPB2, SNRPD1, SNRPD2, SNRPD3, SNRPE, SNRPF, SNU13, SNW1, SNX1, SNX18, SNX2, SNX3, SNX5, SNX6, SNX8, SNX9, SOD1, SOD2, SON, SORD, SP100, SP140, SPCS3, SPRYD4, SPTAN1, SPTBN1, SQOR, SQSTM1, SREK1, SRI, SRM, SRP14, SRP54, SRP68, SRP72, SRPK2, SRRM1, SRRM2, SRRT, SRSF1, SRSF10, SRSF11, SRSF2, SRSF3, SRSF4, SRSF5, SRSF6, SRSF7, SRSF9, SSB, SSBP1, SSR1, SSR4, SSRP1, STAG2, STAM, STAP1, STARD7, STAT1, STAT3, STAT5B, STAT6, STIP1, STK10, STK24, STK26, STK4, STMN1, STOML2, STRAP, STRBP, STRN, STX12, STX7, STXBP2, SUB1, SUCLA2, SUCLG1, SUCLG2, SUDS3, SUGT1, SUMF2, SUMO1, SUPT16H, SUPT5H, SUPT6H, SWAP70, SYK, SYMPK, SYNCRIP, SYNE1, SYNE2, SYNE3, SYNGR2, SYPL1, TAF15, TAF5, TAF6, TAGLN2, TALDO1, TAOK3, TAP1, TAPBP, TARS1, TBC1D1, TBC1D15, TBC1D17, TBC1D22A, TBC1D5, TBCA, TBCB, TBK1, TBL1XR1, TBL3, TCEA1, TCERG1, TCL1A, TCOF1, TCP1, TERF2IP, TES, TFAM, TFCP2, TFG, THAP11, THNSL1, THOC1, THOC2, THOC3, THOC5, THOC6, THOC7, THOP1, THRAP3, THUMPD1, THYN1, TIA1, TIAL1, TIGAR, TIMCC, TIMM10B, TIMM13, TIMM44, TIMM50, TIMM8A, TIMM9, TIPRL, TKT, TLE3, TLN1, TMED10, TMED2, TMED9, TMEM109, TMEM43, TMLHE, TMOD3, TMPO, TMSB10, TMSB4X, TMT1A, TMX1, TMX4, TNFAIP8, TNPO1, TNPO2, TNPO3, TOLLIP, TOM1, TOMM22, TOMM40, TOMM70, TOP1, TOP2B, TOR1A, TOR1AIP1, TP53BP1, TP53I3, TP53RK, TPD52, TPD52L2, TPI1, TPM3, TPM4, TPP1, TPP2, TPR, TPT1, TRA2A, TRA2B, TRAF3IP3, TRAP1, TRAPPC10, TRAPPC3, TRIM22, TRIM28, TRIM33, TRMT10C, TRMT112, TRMT6, TRMT61A, TRNT1, TRRAP, TSFM, TSLIG3B, TSN, TSTD1, TTC1, TTLL12, TUBA1A, TUBA1B, TUBA4A, TUBB, TUBB2A, TUBB4A, TUBB4B, TUBB6, TUBGCP3, TUFM, TWF2, TXN, TXN2, TXNDC12, TXNDC17, TXNDC5, TXNL1, TXNL4A, TXNRD1, TXNRD2, TYMP, U2AF1, U2AF2, U2SURP, UBA1, UBA2, UBA3, UBA5, UBA6, UBAP2L, UBASH3B, UBE2I, UBE2K, UBE2L3, UBE2M, UBE2N, UBE2V2, UBE2Z, UBE3A, UBLCP1, UBQLN1, UBQLN2, UBQLN4, UBR4, UBR5, UBTF, UBXN1, UBXN6, UBXN7, UCHL3, UCHL5, UFC1, UFD1, UFL1, UFM1, UGDH, UGGT1, UHRF2, UIMC1, UMPS, UNC13D, UNC45A, UPF1, UQCR10, UQCRB, UQCRC1, UQCRC2, UROD, USO1, USP10, USP11, USP14, USP15, USP24, USP39, USP47, USP5, USP7, USP9X, VAC14, VAMP2, VAMP8, VAPA, VAPB, VARS1, VASP, VAT1, VAV2, VBP1, VCL, VCP, VDAC1, VDAC2, VDAC3, VIM, VIRMA, VPS11, VPS13C, VPS16, VPS18, VPS26A, VPS29, VPS33A, VPS35, VPS45, VPS4A, VPS4B, VRK1, VTA1, VWA8, WAPL, WARS1, WARS2, WAS, WASF2, WASHC5, WBP11, WBP2, WDFY1, WDFY4, WDR1, WDR12, WDR18, WDR33, WDR36, WDR43, WDR44, WDR5, WDR74, WDR75, WDR77, WDR81, WDR82, WDR91, WIPF1, WRNIP1, WTAP, XAB2, XPNPEP1, XPO1, XPO5, XPO7, XPOT, XRCC1, XRCC5, XRCC6, XRN2, YARS1, YARS2, YBX1, YEATS4, YLPM1, YTHDC1, YWHAB, YWHAE, YWHAG, YWHAH, YWHAQ, YWHAZ, ZAP70, ZC3H14, ZC3H18, ZC3H4, ZC3HAV1, ZCCHC8, ZHX2, ZMIZ2, ZMYND8, ZNF207, ZNF326, ZRANB2, ZYX
Column: BLOOD_BLD-2022-017839-mmc2.xlsx-DMSOvsFL3_volcano-Gene_Name
Caption: Supplemental Table 2

Paper: PMC10646824 (part 3 of 5)
